Paper: PMC7581770
Gene lists read by software from the paper's tables and supplementary files (Rummagene). Names were converted to human gene symbols, whatever the organism studied; row order is not kept.

Column: 41598_2020_75197_MOESM1_ESM.xlsx-List_of_SNP-SNP_list
Caption: stress and atherosclerosis, HIF-1 pathway, VEGF signalling and AGE/RAGE pathway (Fig. 1A–C, Supplementary Data **S1**)  Supplementary Information 1
Genes (50): ABCB1 ACE ADH1B ADIPOQ ALDH2 AMPD1 ANK2 ANXA2 APOB APRT BAZ2A BMP6 BRCA2 CABIN1 CAT COL22A1 CR2 DNAH12 ECE1 EDN1 F2 F5 FAT1 GRIK1 GRIN3A IGFBP3 KDR KL MMP2 MMP8 MMP9 MTHFR NOS3 PLEKHH1 PTGIR SERPINE1 SPEG SREBF2 STARD13 STEAP4 TF TGFBR2 TGFBR3 TNFRSF11B TNFSF11 USH1C VDR VEGFA VEGFC ZFHX3

Column: 41598_2020_75197_MOESM4_ESM.xlsx-Vit_B6_B12_folate_-_genes-HGNC_symbol
Caption: and homocysteine metabolism, selenocysteine metabolism, glycogen and glucose metabolism (Fig. 4A–C and Supplementary Data **S4**)  Supplementary Information 4
Genes (65): AADAT ABAT AGXT AGXT2 ALAS1 ALAS2 ATIC AZIN2 BCAT1 BCAT2 CBS CRY1 CRY2 CSAD CTH DDC ETNPPL FTCD GAD1 GAD2 GADL1 GART GCAT GLDC GLUL GOT1 GOT1L1 GOT2 GPT GPT2 HDC KYAT1 KYAT3 KYNU METAP1 METAP1D METAP2 MMUT MOCOS MTR NFS1 OAT ODC1 PDXDC1 PHYKPL PISD PLPBP PSAT1 PYGB PYGL PYGM SCLY SDS SDSL SEPSECS SGPL1 SHMT1 SHMT2 SPTLC1 SPTLC2 SPTLC3 SRR TAT THNSL1 THNSL2

Column: 41598_2020_75197_MOESM3_ESM.xlsx-Upregulated-Gene_Symbol
Caption: Defective AMN causes hereditary megaloblastic anemia, and Glycolysis pathways (Fig. 3A and Supplementary Data **S3**)  Supplementary Information 3
Genes (111): ACTB AGAP4 ALPK3 ANKRD52 ANXA2 APOA1 ARID1B ATP13A1 ATP5F1A ATP5F1B BNIPL C22orf15 C4A CACNA1E CBS CBX4 CDC27 CHAD CLSTN3 CNTNAP5 COL18A1 CPSF3 CRLF1 DCHS2 DIP2A DNAH11 DOP1A DPF1 EEF1A1 FGG FLCN GAPDH GRM5 H2AC12 H2BC13 HK1 IFT56 IGL IGSF8 IGSF9 IL1B INPP5B IPO8 JSRP1 KCNQ1 KIFC1 KRT19 KRT8 LDB1 LGALS1 LTBP3 MACF1 MAZ MCF2 MIEN1 MRGPRE MSMB MST1R MT-CO1 MYO15A NAV3 NFASC NOAZFP NOS1 NSMAF OIP5 OLFML1 OR1I1 OR51B4 PATL1 PCCA PCDHB15 PIGW PPIB PRELP RABEP2 RBM43 RGS12 RHNO1 RIMS1 RTL9 SCAF1 SCN5A SERPINA1 SERPINF1 SLC34A2 SLC60A1 SMG6 SMIM24 SPATA18 STC1 STRIP2 SUSD5 TECPR2 TF THBS1 TMEM82 TPI1 TRAPPC6B TTC6 TTN TUBB UBP1 UNC5A VPS13B ZFHX2 ZNF14 ZNF236 ZNF594 ZNF793 ZYG11A

Column: 41598_2020_75197_MOESM3_ESM.xlsx-Downregulated-Gene_symbol
Caption: Defective AMN causes hereditary megaloblastic anemia, and Glycolysis pathways (Fig. 3A and Supplementary Data **S3**)  Supplementary Information 3
Genes (40): A2M AKAP13 ALB ALDH16A1 BCORL1 CHST2 COL1A1 CUBN DCDC1 DOCK11 E2F8 FRYL GPR26 GRM4 HMCN1 HPX KRTAP5-10 MAT1A MIER2 MMUT MORC1 MTMR1 NHSL1 NTN4 NUDT17 OSBPL10 PAX8 PCDH15 PDZD4 PLOD2 RYR1 SPNS1 SYTL3 TECPR2 TEP1 TMEM129 TMEM145 TMEM184A ZC3H13 ZNF423
